Gene lists read by software from the paper's tables and supplementary files (Rummagene). Names were converted to human gene symbols, whatever the organism studied; row order is not kept.

Genes (94): BST2, BTLA, CCR3, CCR5, CCR6, CD14, CD163, CD19, CD2, CD200, CD200R1, CD22, CD226, CD24, CD27, CD274, CD28, CD300LG, CD34, CD36, CD38, CD4, CD48, CD5, CD55, CD63, CD68, CD69, CD80, CD83, CD86, CD9, CD93, CLEC12A, CSF1R, CTLA4, CX3CR1, CXCR4, CXCR5, DLL1, DPP4, ENPP1, ENTPD1, ESAM, FCER2, FCGR1A, FLT3, FUT4, GABRB3, HAVCR2, ICAM1, ICAM2, ICOS, IL4R, IL7R, IRF4, ITGA1, ITGA2B, ITGA6, ITGAE, ITGB1, JAML, KDR, KIT, KLRG1, KLRK1, LAG3, LAMP1, MADCAM1, MAPK3, MCAM, MSR1, NCR1, NRP1, NT5E, P2RY12, PDCD1, PECAM1, SDC1, SELL, SIGLEC1, SLAMF1, SLC12A5, SPN, TFRC, TIGIT, TNFRSF14, TNFRSF18, TNFRSF25, TNFRSF4, TNFRSF9, TNFSF9, VCAM1, XCR1
Column: mmc2.xlsx-Antibody_panel-Target
Caption: single cell level is combined with expression of more than 150 different surface epitopes40 (**Table S2**)  Table S2. CITE-seq antibody panel, related to Figures 4, 7, and S3–S5Mouse cell surface protein antibody panel containing 165 oligo-conjugated antibodies (TotalSeq-A, BioLegend) and 9 TotalSeq-A isotype controls, used in the CITE-Seq experiment

Genes (8): CD226, CD274, CD38, IL7R, KIT, NT5E, PECAM1, TNFRSF18
Column: mmc7.xlsx-ILC1-like_cells-gene; mmc4.xlsx-ILC1-like_cells_Day_0-gene
Caption: were used to further delineate different subclusters (Figures 6A and 6B; Tables S6 and **S7**)  Table S7. ADT markers annotated clusters WT + DKO NK cell CITE-Seq, related to Figures 6, 7, and S5Surface protein markers for the annotated clusters in the complete NK cell CITE-Seq object. Surface protein markers were determined by differential expression analysis for each cluster versus all other clusters. This was performed by running the Seurat function FindAllMarkers with default parameters, which utilizes the Wilcoxon Rank-Sum test. Markers are ordered according to the appended score column (score = "pct.1/(pct.2 + 0.01)∗avg_logFC")

Genes (5): CD226, CSF1R, IL2RB, KIT, SELL
Column: mmc7.xlsx-Tcf7_Immature_NK_cells_Day_0-gene

Genes (10): CD226, CD55, CD86, ICAM1, ICAM2, ITGA6, ITGB1, KIT, SELL, TFRC
Column: mmc7.xlsx-Prolif_NK_cells_1_Day_1_5-gene

Genes (5): CD55, CD69, CD86, ICAM1, SELL
Column: mmc7.xlsx-Prolif_NK_cells_2_Day_1_5-gene

Genes (8): CD226, CD274, CD55, CD69, CD86, ICAM1, SELL, TNFRSF9
Column: mmc7.xlsx-Ifng_NK_cells_1_Day_1_5-gene

Genes (7): CD226, CD274, CD55, CD69, CD86, ICAM1, SELL
Column: mmc7.xlsx-ISG_NK_cells_2_Day_1_5-gene

Genes (10): CD274, CD38, CD55, CD69, CD86, ENTPD1, HAVCR2, JAML, PECAM1, TNFRSF9
Column: mmc7.xlsx-Spp1_NK_cells-gene

Genes (13): CD274, CD86, CLEC12A, ENTPD1, HAVCR2, ICOS, JAML, KIT, LAG3, PECAM1, SLAMF1, TFRC, TNFRSF9
Column: mmc7.xlsx-Gzmc_Ifitm_NK_cells_Day_4_5-gene

Genes (7): CD48, CLEC12A, HAVCR2, ICOS, JAML, PECAM1, TFRC
Column: mmc7.xlsx-Ifitm_NK_cells_Day_4_5-gene

Genes (6): CD226, CD55, CSF1R, IL2RB, KIT, SELL
Column: mmc4.xlsx-Tcf7_Immature_NK_cells_Day_0-gene
Caption: (B). The color scale represents the normalized gene expression. See also Figures S3 and **S4**  Table S4. ADT markers annotated clusters WT NK cell CITE-Seq, related to Figures 4, 5, and S3Surface protein markers for the annotated clusters in the WT NK cell CITE-Seq object. Surface protein markers were determined by differential expression analysis for each cluster versus all other clusters. This was performed by running the Seurat function FindAllMarkers with default parameters, which utilizes the Wilcoxon Rank-Sum test. Markers are ordered according to the appended score column (score = "pct.1/(pct.2 + 0.01)∗avg_logFC")

Genes (8): CD226, CD55, CD69, CD86, ICAM1, ITGA6, ITGB1, SELL
Column: mmc4.xlsx-Prolif_NK_cells_Day_1_5-gene

Genes (7): CD274, CD55, CD69, CD86, ICAM1, SELL, TNFRSF9
Column: mmc4.xlsx-NK_cells_Day_1_5-gene

Genes (9): CD226, CD274, CD55, CD69, CD86, ICAM1, KIT, SELL, TNFRSF9
Column: mmc4.xlsx-Ifng_NK_cells_1_Day_1_5-gene

Genes (7): CD274, CD55, CD69, CD86, ENTPD1, ICAM1, SELL
Column: mmc4.xlsx-Ifng_NK_cells_2_Day_1_5-gene

Genes (6): CD226, CD274, CD69, CD86, ICAM1, SELL
Column: mmc4.xlsx-ISG_NK_cells_2_Day_1_5-gene

Genes (6): CLEC12A, HAVCR2, ICOS, JAML, PECAM1, TFRC
Column: mmc4.xlsx-Ifitm_NK_cells_Day_4_5-gene

Paper: PMC10755724
